Paper: PMC3439948
Gene lists read by software from the paper's tables and supplementary files (Rummagene). Names were converted to human gene symbols, whatever the organism studied; row order is not kept.

Column: IJPRO2012-679301.nxml--Name
Caption: 10 of the protein peaks were significantly altered with P values less than 0.01 (**Table 2**)  Preliminary identification of candidate proteins significantly associated with RV EF changes pre-race, at the finish line and post-raceIL1RNIL1ACCL8noneS100A8IL13 SELHCLCF1DEF3CCKNCALM1 IL1F10SPEGFCN1CORINCRPDEFA6FKBP1BSAA1KCNE3NPPBIL8IL18PTREM1IL1BCHGAIL1B IL7
Genes (20): CCL8, TREM1, DEFA6, CLCF1, NPPB, CRP, CXCL8, IL1RN, S100A8, SPEG, CORIN, IL13, FKBP1B, CHGA, CALM1, KCNE3, IL1B, IL1A, FCN1, SAA1
